Paper: PMC4283151
Source: Rummagene, which extracts columns of genes from supplementary tables. Genes are given as human symbols even where the study used another organism, and not in the table's order.

Column: 12967_2014_Article_1915.nxml--Symbol
Caption: in exosome quantification, exosomal marker expression, microRNA expression or protein content (Figure 2A-D, Table **1**)  Common proteins identified in exosomes isolated from fresh plasma and after freeze/thawing cyclesA2MA2ML1ACACAACTN3ADALADAMTS16ADAMTS9ADARADCY7AFMIDAGTALBAMZ1ANK2ANKARANKDD1BANKLE1ANKRD12ANKRD26ANKUB1APOA1APOBAPOL1APOPT1APPL2ARHGAP15ARHGAP8/PRR5-ARHGAP8ARHGEF11ASPMATG2BATP2A3ATP6AP2ATRB4GALT7BEND4BGLAPBLMBRCA2BRPF1C19orf68C1orf174C1orf228C1QCC3C4A/C4BC4BPAC9orf78CA3CABIN1CAND1CAPN1CAPN2CASC5CASP8AP2CCDC154CCDC171CCDC30CCDC37CCDC80CCHCR1CENPHCEP135CFHCHD4CHD9CHRNGCHST11CHSY3CILPCLNKCLUCMBLCNOT6LCOL25A1CROCCCSRNP1CTBSCUL9CWC25CYP1A2CYP51A1DAPL1DCAF6DCLRE1BDCSTAMPDCXDDX51DENND2DDESDGAT1DGCR14DHX30DIP2BDMXL1DNAH17DNAH2DNAH3DNAH5DNAJC7DOPEY1DSCAMDUS3LDYNC2H1EBF2EBPEIF3CENPP1ENPP5EPXEXOSC1FAM150AFAM196BFAM208BFAM230BFAM78BFBF1FGAFGBFGFR1OPFGFRL1FGGFHAD1FIGNL2FLNBFN1FRMD3G6PC2GAKGCLMGCN1L1GJB1GLRA2GMEB1GOLGA3GOT1GRID2GSAPGSN-AS1GSSHERC1HES1HILS1HIP1HJURPHPRHTR2AIDO2IFI30IGHA1IGHG1IGHMIGJIGKCIGKV4-1IGLC1IGLC2IHHIKIL1RAPIL1RAPL2IL26INCENPIQCF6JARID2KATNB1KCND2KCNQ5KDM2BKDM5AKIAA0586KIAA1161KIF13AKIF19KIRRELKLC2KLRF1LDB1LHFPL3LIPCLOC100128265LRP1BLTBP2LY75MACROD1MANFMAP1LC3AMAP4MAP7D3MBD5MDN1MEX3BMFNGMKL1MRE11AMRPL32MYBL1MYO15AMYO3AMYO6NAE1NCLNCOA2NEBNEDD4NHSNOA1NRXN3NSD1NSUN5P2NTN5NUDT15OBSCNOCEL1ODF2OLFM2OPN4OR4K1PALB2PARD3BPARP4PCDH8PCLOPEAK1PEG10PER3PFDN6PIGSPIK3C2APIPOXPLCD3PLXNA4PNKDPNKPPOLQPOMGNT1PPIGPPP1R12CPPT2PREBPREPLPRG4PRPF31PRRC2APSMB3PSMC2PTPRMPTTG3PPZPRAB10RAB3GAP1RAB6ARAB8BRALGAPA2RBM23REG1ARELNRFC4RFX8RMND1RNF17RNF213RNF219RPGRIP1LRPL29RPL37RPS6KA4RTKNRYR2SAMD8SASH1SCGB1A1SCUBE3SERPINB9SETD1ASHANK1SHANK3SLC44A1SNTNSOHLH1SPAG7SPATA2LSPECC1SPO11SPTBN5SRGAP2SRGAP2CST6GALNAC2STXBP1SUPT20HSUPT6HSVEP1SYNJ1TADA3TBX20TDRD1TET1THEMISTLK2TMEM131TMEM132CTMEM151ATMEM232TNFTPD52L2TREML4TRIM32TRIM65TRIOBPTRIP11TROAPTRPC5TSGA13TTC12TTNTUBGCP6TXNRD3UBQLNLUCKL1UGDHUSP9XUTRNVPS13CWACWDR1WDR35WDR43WFDC3YIPF1ZC3HC1ZFHX4ZFP64ZNF132ZNF14ZNF215ZNF286BZNF345ZNF532ZNF561ZNF624ZNF74
Genes (324): A2M A2ML1 ACACA ACTN3 ADAMTS16 ADAMTS9 ADAR ADCY7 AFMID AGT ALB ALKAL1 AMZ1 ANK2 ANKAR ANKDD1B ANKLE1 ANKRD12 ANKRD26 ANKUB1 APOA1 APOB APOL1 APPL2 ARHGAP15 ARHGEF11 ARMH1 ASPM ATG2B ATP2A3 ATP6AP2 ATR B4GALT7 BEND4 BGLAP BLM BRCA2 BRPF1 C1QC C1orf174 C3 C4BPA C9orf78 CA3 CABIN1 CAND1 CAPN1 CAPN2 CASP8AP2 CCDC154 CCDC171 CCDC30 CCDC80 CCHCR1 CENPH CEP135 CEP43 CFAP100 CFH CHD4 CHD9 CHRNG CHST11 CHSY3 CILP CLNK CLU CMBL CNOT6L COA8 COL25A1 CROCC CSRNP1 CTBS CUL9 CWC25 CYP1A2 CYP51A1 DAPL1 DCAF6 DCLRE1B DCSTAMP DCX DDX51 DENND2D DES DGAT1 DHX30 DIP2B DMXL1 DNAH17 DNAH2 DNAH3 DNAH5 DNAJC7 DOP1A DSCAM DUS3L DYNC2H1 EBF2 EBP EIF3C ENPP1 ENPP5 EPX ESS2 EXOSC1 FAM78B FBF1 FGA FGB FGFRL1 FGG FHAD1 FIGNL2 FLNB FN1 FRMD3 G6PC2 GAK GCLM GCN1 GJB1 GLRA2 GMEB1 GOLGA3 GOT1 GRID2 GSAP GSS HERC1 HES1 HIP1 HJURP HPR HTR2A IDO2 IFI30 IHH IK IL1RAP IL1RAPL2 IL26 INCENP INSYN2B IQCF6 JARID2 JCHAIN KATNB1 KCND2 KCNQ5 KDM2B KDM5A KIAA0586 KIF13A KIF19 KIRREL1 KLC2 KLRF1 KNL1 LDB1 LHFPL3 LIPC LRP1B LTBP2 LY75 MACROD1 MANF MAP1LC3A MAP4 MAP7D3 MAPDA MBD5 MDN1 MEX3B MFNG MRE11 MRPL32 MRTFA MYBL1 MYO15A MYO3A MYO6 MYORG NAE1 NCOA2 NEB NEDD4 NHS NOA1 NRXN3 NSD1 NTN5 NUCLEOLIN NUDT15 OBI1 OBSCN OCEL1 ODF2 OLFM2 OPN4 OR4K1 PALB2 PARD3B PARP4 PCDH8 PCLO PEAK1 PEG10 PER3 PFDN6 PIGS PIK3C2A PIPOX PLCD3 PLXNA4 PNKD PNKP POLQ POMGNT1 PPIG PPP1R12C PPT2 PREB PREPL PRG4 PRPF31 PRRC2A PSMB3 PSMC2 PTPRM PZP RAB10 RAB3GAP1 RAB6A RAB8B RALGAPA2 RBM23 REG1A RELN RFC4 RFX8 RMND1 RNF17 RNF213 RPGRIP1L RPL29 RPL37 RPS6KA4 RTKN RYR2 SAMD8 SASH1 SCGB1A1 SCUBE3 SERPINB9 SETD1A SHANK1 SHANK3 SLC44A1 SNTN SOHLH1 SPAG7 SPATA2L SPECC1 SPO11 SPTBN5 SRGAP2 SRGAP2C ST6GALNAC2 STXBP1 SUPT20H SUPT6H SVEP1 SYNJ1 TADA3 TASOR2 TBX20 TDRD1 TET1 THEMIS TLK2 TMEM131 TMEM132C TMEM151A TMEM232 TNF TPD52L2 TREML4 TRIM32 TRIM65 TRIOBP TRIP11 TROAP TRPC5 TSGA13 TTC12 TTN TUBGCP6 TXNRD3 UBQLNL UCKL1 UGDH USP9X UTRN VPS13C WAC WDR1 WDR35 WDR43 WFDC3 YIPF1 ZC3HC1 ZFHX4 ZFP64 ZNF132 ZNF14 ZNF215 ZNF345 ZNF532 ZNF561 ZNF624 ZNF74 ZSWIM9
